Paper: PMC13589406
Gene lists read by software from the paper's tables and supplementary files (Rummagene). Names were converted to human gene symbols, whatever the organism studied; row order is not kept.

Column: iovs-67-11-29_s002.docx-0-Gene_symbols
Genes (37): AASS ADAMTSL2 ANTXR1 B4GAT1 C12orf57 CETP COL11A1 COL4A3 CRYAA CRYGA DCN EPHA2 FBN2 FTL GDF3 GLIS3 HCCS ITM2B LDLR LSS MIP NDP NTF4 P3H2 PEX13 PEX6 PRDM5 RARB SALL2 SIX6 SMAD3 SPG7 TBX1 TMEM114 TRPM3 VSX2 ZNF469

Column: iovs-67-11-29_s002.docx-0-Gene_symbols_1
Genes (35): ABCA1 ADAMTSL4 APOA1 BCOR CHD7 COL11A2 COL4A4 CRYAB CRYGB DHCR7 EPYC FGFR2 FYCO1 GDF6 GNAQ HGSNAT JAG1 LEMD2 LTBP2 MTRFR NDUFB11 OCRL PAX2 PEX14 PEX7 PRPS1 RAX SBF2 SLC16A12 SMAD7 SRD5A3 TCF4 TMEM126A TSPAN12 WDR36

Column: iovs-67-11-29_s002.docx-0-Gene_symbols_2
Genes (35): ABCB6 AFG3L2 ASB10 BEST1 CASK CHMP4B COL15A1 COL4A5 CRYBA1 CRYGC DNAJC19 ERCC2 FLNA GALK1 GEMIN4 GNPAT HMGB3 KCNJ13 LGR4 LUM NDUFS1 OLFM2 PAX3 PEX16 PIGN PRSS56 RBP4 RXYLT1 SEMA3E SLC25A46 SMOC1 STRA6 TDRD7 UBIAD1 WFS1

Column: iovs-67-11-29_s002.docx-0-Gene_symbols_3
Genes (36): ABHD12 AGBL1 ASPH BFSP1 CAV1 CHRDL1 COL17A1 COL8A2 CRYBA2 CRYGD EDN3 ERCC6 FOXC1 GALNS GFER GNPTG HMX1 KERA LIFR MAB21L2 MMP2 NEUROG1 OPA1 PAX6 PEX19 PIKFYVE PTCH1 RDH11 SH3PXD2B SLC33A1 SNAI2 STS TEK TMEM70 UNC45B WRN

Column: iovs-67-11-29_s002.docx-0-Gene_symbols_4
Genes (36): ACO2 AGK ATOH7 BFSP2 CAV2 CHST6 COL18A1 COL9A1 CRYBA4 CRYGS EDNRB ESR1 FOXC2 GALT GJA1 GSN HSF4 KRT12 LIM2 MAF MSMO1 NHS OPA3 PEX1 PEX2 PITX2 PXDN RECQL4 SHH SLC38A8 SORD SUOX TENM3 TMEM98 VAX1 YAP1

Column: iovs-67-11-29_s002.docx-0-Gene_symbols_5
Genes (36): ADAMTS10 AGPS ATXN1 BMP4 CBS CISD2 COL1A2 COL9A2 CRYBB1 CTDP1 EGR1 EYA1 FOXD3 GAS7 GJA3 GSTM1 IARS2 KRT3 LMX1B MCOLN1 MYLK NOD2 OPTN PEX10 PEX26 PITX3 RAB18 RET SIL1 SLC39A13 SOX10 TACSTD2 TFAP2A TMX3 VCAN ZEB1

Column: iovs-67-11-29_s002.docx-0-Gene_symbols_6
Genes (36): ADAMTS17 AIRE AUH BMP7 CDKN2B CLPB COL2A1 COX7B CRYBB2 CYP1B1 ELP4 FOXE3 GBA2 GJA8 GSTT1 HYCC1 IDUA LAMB2 LOXHD1 MFN2 MYOC NOTCH2 OTX2 PEX11B PEX3 PNPT1 RAB3GAP1 RTN4IP1 SIPA1L3 SLC4A11 SOX2 TBC1D20 TGFBI TNFAIP3 VIM ZEB2

Column: iovs-67-11-29_s002.docx-0-Gene_symbols_7
Genes (35): ADAMTS18 ALDH1A3 B3GLCT BTD CLU COL4A1 CPAMD8 CRYBB3 CYP4V2 EPG5 FBN1 FOXF2 GCNT2 GLB1 GUSB IKBKG LCAT LOXL1 MFRP NAA10 NR2F1 OVOL2 PEX12 PEX5 POLG RAB3GAP2 SALL1 SIX1 SLC4A4 SOX9 TBK1 TMCO1 TRIM44 VSX1 ZFHX4

Column: iovs-67-11-29_s002.docx-1-Gene
Genes (21): AASS ACTA2 ADAMTS10 ADAMTS17 ADAMTSL4 ASPH B3GLCT CBS COL18A1 COL3A1 COL4A1 COL4A5 COL5A1 COL5A2 CPAMD8 CRYGS CYP1B1 FBN1 FBN2 FLNA FOXC1

Column: iovs-67-11-29_s002.docx-1-Gene_1
Genes (20): FOXE3 ITPR1 LTBP2 MOCS1 MOCS2 PAX6 PITX2 PITX3 PXDN SLC16A12 SMAD2 SMAD3 SMAD4 SUOX TGFB2 TGFB3 TGFBR1 TGFBR2 VSX2 WRAP73
